Paper: PMC4466690
Gene lists read by software from the paper's tables and supplementary files (Rummagene). Names were converted to human gene symbols, whatever the organism studied; row order is not kept.

Column: oncotarget-06-7348.nxml--Symbol
Caption: 77 samples of patients with stage II-CRC patients. Median follow-up of these patients was 7**1**  Lipid metabolism-related genes include in the studyHR (95% CI): genes with significant association with tumor progression in the training groupADIPOQCFIPPARGC1ASLC2A4ABCB11SLC10A2SLCO1A2SLCO1B1LDLRACACAFADS1FADS2FADS3FADS6FASNSCDSCD5ACADMACAT1ACLYACSM4ACSS2ECHS1HADHHMGCLHMGCS2PPA1SLC25A20ACOT8ACOX2ACOX3ACSL1ACSL3ACSL4AGPSAMACRFAR1FAR2GNPATHSD17B4SCP2LIPHMBOAT1MBOAT2CYP7A1FABP4PLIN1PPARDPPARGABCA1ABCG5AGPAT1AGPAT2AGPAT3AGPAT4AGPAT5DGAT1LIPGMGLLSPINT1ST14MC3RMC4RNID1NID2GCGMGAT1NAMPTFABP2GNB3
Genes (70): MBOAT1, ACSS2, LDLR, ACOX2, SLCO1B1, PPARG, MC3R, NAMPT, HMGCS2, MGLL, PPARD, ACADM, CFI, PPARGC1A, HMGCL, FABP4, FAR1, FADS6, NID2, SLCO1A2, MC4R, ABCA1, AGPAT2, AGPS, GNPAT, ACSL3, GNB3, FASN, AGPAT4, ABCG5, FADS3, MBOAT2, FABP2, ACSL4, SLC2A4, AGPAT1, LIPH, ACSL1, ACACA, SCD5, HADH, FADS2, HSD17B4, NID1, GCG, ABCB11, DGAT1, PLIN1, LIPG, ST14, CYP7A1, FADS1, FAR2, ECHS1, ACOT8, SPINT1, MGAT1, SLC10A2, SCP2, ACLY, AGPAT5, ACAT1, ACSM4, AMACR, AGPAT3, SLC25A20, ADIPOQ, ACOX3, SCD, PPA1
